Paper: PMC7368211
Gene lists read by software from the paper's tables and supplementary files (Rummagene). Names were converted to human gene symbols, whatever the organism studied; row order is not kept.

Column: BMRI2020-3837693.nxml--Treatment
Caption: both doxorubicin and nutlin-3 treatments while Twist-1 was exclusively upregulated by doxorubicin (Figure 6, **Table 3**)  Comparison of U2OS gene expression when treated with either E. foeminea, doxorubicin, or nutlin-3—FAT3CDH10CDH22CDIP1LOC100653137///CDH23CDHR1CDHR3CELSR1CELSR2CTNNB1DACT1DACT3CBY1LINC-PINTTWISTNBXIAP
Genes (11): DCHS1, FAT1, FAT3, TP53, DACT1, TMBIM4, SOX2, CTNND2, CPED1, CTNNA1, FAT4

Column: BMRI2020-3837693.nxml--Downregulated_genes
Genes (15): XIAP, MMP2, MMP1, JMY, CDH4, CDH6, RUNX2, CDH12, CELSR2, TP53BP1, CELSR3, DCHS2, CDH18, CDHR2, CPED1

Column: BMRI2020-3837693.nxml--Upregulated_genes
Genes (17): BAX, CDH24, TP53I11, TP53AIP1, PIDD1, CDH16, CDH15, TMBIM6, BIRC5, TP53INP2, TWIST2, TP53I13, CDH13, CDH11, TP53INP1, CBY1, TP53I3

Column: BMRI2020-3837693.nxml--Unnamed_3
Genes (14): CDHR1, DACT1, CBY1, CTNNB1, POLR1F, CELSR2, CDIP1, CDH22, CDH10, XIAP, FAT3, DACT3, CELSR1, CDHR3
